Paper: PMC8038508
Source: Rummagene, which extracts columns of genes from supplementary tables. Genes are given as human symbols even where the study used another organism, and not in the table's order.

Column: ijms-22-03756.nxml--Target
Caption: CSCs and the targets of those miRNAs for these specific pathways is found in **Table 3**  Targets of microRNAs (miRNAs) involved in breast cancer stemnessFZD7SETDB1Notch1PTENWip1SMAD7PIK3R1TGFB2 and TGFB3STAT3Akt3WNT1JAG1Notch4mTORPlk1NEDD4LSTAT6Akt2CK2-aPIK3R2BMI1WNT4DLL1TGFB2STAT5ANUMBIRAK1 and TRAF6SMAD2ATMPHLDA1IKBKBHIPK1PDCD10Notch2ITGA5ATXN1ITGA3Akt1NFKBDAPK2TRAF2, TAK1, and TAB3GSK3B
Genes (28): TGFB2, SMAD2, ATM, HIPK1, NUMB, PTEN, PIK3R2, WNT4, SETDB1, STAT3, ITGA3, GSK3B, BMI1, DLL1, DAPK2, NEDD4L, JAG1, PIK3R1, PHLDA1, ITGA5, WNT1, STAT6, PDCD10, FZD7, STAT5A, SMAD7, IKBKB, ATXN1
